Paper: PMC2441470
Gene lists read by software from the paper's tables and supplementary files (Rummagene). Names were converted to human gene symbols, whatever the organism studied; row order is not kept.

Column: gb-2008-9-5-r84.nxml--Gene_function
Genes (11): CLCNKB, CLDN16, KCNJ1, SLC12A1, SLC12A3, SLC34A3, SLC3A1, SLC4A4, SLC5A2, SLC6A19, SLC7A7
